Gene lists read by software from the paper's tables and supplementary files (Rummagene). Names were converted to human gene symbols, whatever the organism studied; row order is not kept.

Genes (28): MMP2, BAG1, CTSS, ITGB2, IL18, ERBB2, MCM7, DCN, NEK9, OAS3, IGFBP7, CASP1, LGALS3, S100A10, SMARCA4, GBP1, TFRC, IQGAP1, TIMP1, MRE11, TIMP2, TYMS, EGFR, COL6A3, PML, B4GALNT1, ITGA2, LRPAP1
Column: v1.xml-Table_2-Name

Paper: PMC3413268
